Source: Rummagene, which extracts columns of genes from supplementary tables. Genes are given as human symbols even where the study used another organism, and not in the table's order.

Genes (2151): A4GALT, AAAS, AAMP, AAR2, AARS2, ABCD1, ABCF1, ABCF3, ABHD14B, ABHD17C, ABHD8, ABL1, ABR, ABT1, ACAD9, ACADS, ACKR3, ACLY, ACP1, ACSF2, ACSL5, ACTL6A, ACTL8, ACTR1A, ACVR1, ACVR1B, ADA, ADAM17, ADAM28, ADAM9, ADAMTS15, ADAR, ADD3, ADGRL1, ADGRL2, ADH5, ADIPOR2, ADISSP, ADM, ADNP, ADPRS, ADRA2A, ADRA2C, ADRM1, AEN, AFG3L2, AGA, AGBL5, AGPAT1, AGR2, AGRN, AHCY, AHDC1, AIF1L, AIMP2, AJUBA, AK2, AKAP8, AKAP8L, AKIRIN1, AKIRIN2, AKR1B1, AKT2, ALAD, ALDH16A1, ALDH18A1, ALDH2, ALDH3A2, ALDH6A1, ALDH9A1, ALG2, ALG3, ALG5, ALG8, ALKBH2, ALKBH3, ALYREF, AMFR, AMPD2, ANAPC16, ANAPC4, ANG, ANKRD22, ANKRD27, ANLN, ANO1, ANO10, ANXA2, ANXA5, AP1G1, AP2B1, AP2M1, AP3D1, APH1A, APLP1, APOBEC3B, APOE, ARAP1, ARF1, ARFGAP1, ARFGAP2, ARFGAP3, ARFIP1, ARFIP2, ARHGAP18, ARHGAP23, ARHGAP26, ARHGAP29, ARHGAP4, ARHGEF3, ARL1, ARL15, ARL16, ARL2, ARL4C, ARL4D, ARL6IP5, ARLN, ARMC6, ARMCX1, ARMCX2, ARMCX3, ARPC2, ARPP19, ARRDC4, ARSA, ARSD, ASAP3, ASF1B, ASPNAT, ASRGL1, ASS1, ASXL1, ATAD2, ATF5, ATF6B, ATG101, ATG13, ATG4B, ATG4D, ATG9A, ATL2, ATP2C2, ATP5F1B, ATP5F1D, ATP5IF1, ATP5MC3, ATP5PO, ATP6V0D1, ATP6V0E1, ATP6V1B1, ATP6V1B2, ATP6V1D, ATP6V1G1, ATP8B1, ATPAF1, ATXN2L, ATXN7L3B, AURKA, AURKB, B3GALT6, B4GALNT3, B4GALT1, B4GALT2, BABAM1, BAG3, BAG6, BAIAP2, BAK1, BANF1, BAP1, BCAM, BCAS2, BCAT2, BCL2L1, BCL2L12, BCS1L, BET1L, BEX2, BEX3, BEX4, BHLHE41, BIN1, BIRC5, BLCAP, BLTP2, BMP3, BMP7, BMPR1B, BNIP3L, BOC, BOD1, BOP1, BORCS7, BRD4, BRD8, BRIX1, BSG, BSPRY, BST2, BTF3L4, BTG1, BUB1, BUB1B, BYSL, BZW2, C19orf12, C19orf53, C1QL4, C1QTNF6, C1orf115, C1orf122, C1orf210, C1orf53, C2, C2orf68, C6orf132, C6orf136, C6orf47, C6orf62, C9orf152, CA12, CA8, CABLES2, CACNA2D2, CACNG4, CACNG6, CAD, CADM1, CADM4, CALM1, CALR, CAMK2N1, CAPG, CAPN2, CAPN5, CAPN6, CAPS, CARD10, CARD11, CARM1, CASKIN2, CAT, CBFB, CBR1, CBX1, CBX2, CBX3, CBX5, CBY1, CC2D1A, CCDC124, CCDC137, CCDC159, CCDC170, CCDC3, CCDC51, CCDC6, CCDC71, CCDC8, CCDC86, CCDC97, CCHCR1, CCNB1, CCNB2, CCND3, CCNE1, CCNG1, CCNQ, CCT3, CCT4, CCT5, CD22, CD40, CD46, CD47, CD9, CD93, CD99, CDC123, CDC20, CDC25B, CDC37, CDC42EP4, CDC42SE2, CDC45, CDC7, CDCA3, CDCA4, CDCA5, CDCA7L, CDCA8, CDH5, CDH6, CDIPT, CDK16, CDK2, CDK4, CDK5RAP1, CDKN1A, CDKN1C, CDKN2A, CDKN2B, CDKN2C, CDKN2D, CDKN3, CDR2L, CDV3, CEACAM1, CEBPB, CEBPG, CEBPZ, CELSR2, CEMIP2, CENPA, CENPF, CENPW, CEP131, CES3, CFB, CGN, CGNL1, CHCHD5, CHCHD7, CHD4, CHERP, CHL1, CHMP1A, CHMP1B, CHMP4B, CHMP5, CHMP7, CHP1, CHRAC1, CHST3, CHTF18, CHTOP, CIAO1, CIB1, CIC, CILP2, CIRBP, CIRSR, CISH, CITED4, CKAP5, CKS1B, CLASRP, CLCF1, CLCN3, CLDN16, CLDN3, CLDN4, CLDN6, CLDN9, CLNS1A, CLPTM1, CLPTM1L, CLSTN3, CLTA, CMPK1, CMPK2, CMSS1, CMTR1, CNBP, CNN2, CNOT11, CNOT3, CNPY3, CNTFR, COA5, COA7, COL12A1, COL15A1, COL18A1, COL1A2, COL23A1, COL8A2, COL9A1, COL9A2, COLGALT1, COMMD7, COQ4, COQ9, COX15, COX4I1, COX6B1, COX7A2L, COX7B, CPAMD8, CPM, CPNE1, CPNE2, CPSF3, CPSF6, CPSF7, CPT1C, CPVL, CRABP2, CRAT, CREB3L1, CREB3L2, CREB3L4, CRELD2, CRIPT, CRTAC1, CRTC1, CRTC2, CRYL1, CSE1L, CSNK1D, CSNK2A1, CSNK2B, CSTF1, CTCFL, CTDSP2, CTDSPL, CTNNBIP1, CTNNBL1, CTPS1, CTSF, CTSH, CUL7, CUTA, CXCL16, CXCL3, CXXC5, CYB561, CYB5D2, CYB5R1, CYC1, CYCS, CYFIP1, CYGB, CYP2S1, CYSTM1, DACT2, DAPK3, DAPL1, DAXX, DBN1, DCAF12, DCAF15, DCAKD, DCTN3, DCTN6, DCUN1D5, DDA1, DDAH1, DDAH2, DDB1, DDIT3, DDIT4, DDR1, DDX23, DDX27, DDX39A, DDX39B, DDX49, DDX60, DECR2, DEDD2, DEK, DENR, DERL1, DHCR24, DHRS7, DHRS7B, DHRSX, DHX16, DHX34, DIMT1, DIPK2A, DKC1, DLGAP5, DLX5, DLX6, DMAC1, DMAC2, DMAP1, DMKN, DMTN, DNAJA1, DNAJA2, DNAJB11, DNAJB9, DNAJC10, DNAJC15, DNAJC19, DNAJC22, DNAJC3, DNASE2, DNM2, DNMBP, DNMT1, DNMT3A, DNPEP, DNTTIP1, DOK5, DOK7, DPF2, DPH2, DPM1, DPY30, DRAM1, DROSHA, DSN1, DTD1, DTX3L, DUSP4, DUSP6, DVL3, DXO, DYNC1LI2, DYNLT1, DYRK1B, DYRK2, E2F1, E2F3, EBF4, EBNA1BP2, ECSIT, ECT2, EEF1D, EEF2, EEFSEC, EFEMP2, EFNB1, EFNB3, EFS, EGFL6, EGLN3, EHMT2, EID2, EIF1B, EIF2AK2, EIF2B1, EIF2B5, EIF2S2, EIF3G, EIF3K, EIF3M, EIF4A2, EIF4A3, EIF4EBP3, EIF4G1, EIF6, ELAPOR1, ELF4, ELK1, ELOF1, ELOVL5, ELP3, EMC7, ENHO, ENKD1, ENOPH1, ENTPD3, ENTREP1, ENTREP3, ENY2, EPAS1, EPB41L1, EPHB2, EPHB6, EPHX1, EPHX3, EPN1, EPOP, EPOR, EPS8, EPS8L1, EPSTI1, ERAL1, ERBB2, ERBB3, ERBIN, ERF, ERGIC1, ERI3, ERICH2, ERLEC1, ERLN, ERO1A, ERP27, ESPL1, ESR1, ESRP1, ESYT1, ETS2, EXOSC10, EXOSC3, EXOSC5, EXT1, EXT2, EXTL3, EZH2, FAAH, FABP6, FADS3, FAIM2, FAM107A, FAM107B, FAM120A, FAM149A, FAM168B, FAM171A2, FAM174A, FAM174B, FAM174C, FAM20C, FAM32A, FAM43A, FAM50B, FANCE, FANCG, FARSA, FASTKD4, FBL, FBLN1, FBN3, FBP1, FBRS, FBXL12, FBXL14, FBXL19, FBXL5, FBXO17, FBXO2, FBXO27, FBXO46, FBXW4, FCHO1, FDFT1, FEN1, FGF20, FJX1, FKBP1A, FKBP4, FKBP8, FKBP9, FKBPL, FLOT1, FN3KRP, FNBP1, FNDC3A, FOLH1, FOLR1, FOXA2, FOXK2, FOXM1, FOXO6, FOXP4, FTSJ3, FUBP1, FUCA1, FUNDC1, FUOM, FUS, FUT2, FUT3, FUT8, FUZ, FXR1, FYTTD1, FZD1, FZD2, G6PC3, GABARAPL2, GAD1, GADD45B, GADD45G, GAL3ST3, GALNT10, GALNT14, GALNT7, GANAB, GARIN5A, GART, GASK1B, GATAD2A, GBA2, GBE1, GBF1, GCDH, GCN1, GCNT1, GEMIN7, GEMIN8, GET3, GFPT1, GGA3, GGT1, GGT7, GGTA1, GHDC, GID8, GINS1, GIPC1, GIT1, GJB3, GLDC, GLIS2, GLMP, GLO1, GLRX5, GLTP, GMDS, GMEB2, GMNN, GMPS, GNAQ, GNG12, GNG5, GNL1, GNL2, GNL3, GNPAT, GOLM1, GOLM2, GORASP1, GOT2, GPAA1, GPANK1, GPBP1L1, GPCPD1, GPI, GPKOW, GPN1, GPR108, GPR173, GPR27, GPRC5B, GPRC5C, GPRIN2, GPS1, GRB2, GRB7, GREM2, GRIK5, GRK6, GRWD1, GSDMB, GSK3A, GSR, GSTK1, GSTM4, GSTP1, GTF2IRD1, GTF3C2, GTPBP2, GTPBP3, GTPBP4, H1-10, H1-2, H2BC12, H3-3B, H4C9, HACL2, HADH, HAUS5, HCFC1, HDAC1, HDAC11, HDAC2, HDAC5, HDAC7, HDGF, HDHD3, HEBP1, HELZ2, HENMT1, HERC5, HERC6, HERPUD1, HEXB, HGD, HGS, HIF1A, HIF3A, HINT3, HIPK1, HJURP, HM13, HMCES, HMG20B, HMGA1, HMGA2, HMGB2, HMGCL, HMGN1, HMGN2, HMGN4, HMOX2, HNRNPA0, HNRNPD, HNRNPH3, HNRNPL, HNRNPUL1, HNRNPUL2, HOMER2, HOMER3, HOOK2, HOXA3, HOXA4, HPDL, HPS1, HSBP1, HSD11B2, HSD17B10, HSD17B4, HSDL1, HSDL2, HSF1, HSH2D, HSP90AB1, HSPE1, HTATSF1, HTR3A, HTRA1, ICA1, ID3, IDE, IDH3B, IER5, IFI16, IFI27, IFI35, IFI44, IFI44L, IFI6, IFIH1, IFIT1, IFIT2, IFIT3, IFIT5, IFITM1, IFITM3, IFRD2, IFT52, IFT57, IGF2, IGF2BP2, IGFBP2, IGFBP4, IGFBP7, IGLON5, IGSF9, IHH, IL10RB, IL11RA, IL20RA, IL27RA, IL33, IL4I1, IL6ST, ILF2, ILF3, ILRUN, INCENP, ING4, INPPL1, INSIG1, INTS10, INTS13, IPO13, IQGAP3, IRAK1, IRF2BP1, IRF2BPL, IRF3, IRF6, IRF7, IRS2, ISG15, ISOC1, ISOC2, IST1, ISYNA1, ITGA6, ITM2C, ITPA, ITPK1, ITPKB, IWS1, JAG2, JAGN1, JUP, KANSL3, KAT8, KCNG1, KCNH2, KCNK1, KCNK5, KCNK6, KCNN4, KCTD1, KCTD2, KDM2A, KDM4A, KDM4B, KDM6B, KDM7A, KEAP1, KHDC4, KIF13B, KIF18B, KIF1A, KIF20A, KIF22, KIF2C, KIF4A, KIF5B, KIFC1, KIRREL1, KLF3, KLHDC3, KLHDC8B, KLHDC9, KLHL14, KLHL24, KLK5, KLK6, KLK7, KLK8, KMT2B, KNSTRN, KPNA2, KRI1, KRT7, L1CAM, LACTB2, LAD1, LAGE3, LAMA5, LAMB1, LAMP3, LAS1L, LDHD, LEF1, LEMD2, LGALS1, LGALS3BP, LGMN, LGR6, LHFPL7, LIG1, LIMA1, LIMK1, LIMK2, LIMS1, LIX1, LIX1L, LMAN2L, LOXL1, LOXL2, LPAR1, LPCAT2, LPCAT4, LPIN2, LRATD2, LRFN1, LRFN4, LRG1, LRRC26, LRRC42, LRRC47, LRRC8D, LRRN1, LRRN2, LRRTM1, LSG1, LSM14A, LSM14B, LSM2, LSM4, LSM5, LSM7, LSR, LTB, LTBP3, LTV1, LY6E, LYAR, LYPD1, LYPD6B, LYPLA2, LZTS3, M6PR, MAB21L4, MACIR, MAD2L1BP, MAF1, MAFB, MAGEA11, MAGEA4, MAGEC2, MAGED1, MAGED2, MAGEF1, MAGEH1, MAGOH, MAIP1, MAL, MAL2, MAN1A1, MAN2B1, MANSC1, MAP1B, MAP1LC3B, MAP1S, MAP2K2, MAP2K6, MAP7D1, MAPK3, MAPK6, MAPKAPK3, MAPRE1, MARCHF2, MARK2, MARK4, MARS1, MAT2A, MAZ, MBTPS1, MCCC1, MCCC2, MCM2, MCM3, MCM4, MCM5, MCM6, MCM7, MCRS1, MCUR1, MDFI, MDM2, MEA1, MEAF6, MED10, MED11, MED12, MED20, MED25, MED29, MED30, MED8, MELK, MEN1, MEOX1, MEPCE, MEST, METAP1, METRNL, MEX3A, MFAP2, MFN1, MFSD12, MFSD6, MFSD6L, MGAT1, MGAT4B, MGLL, MGME1, MGST2, MIMS2, MIS18A, MIX23, MKNK2, MLEC, MLF1, MLF2, MLPH, MLXIPL, MMP2, MOB3A, MON1B, MORC2, MOV10, MPC2, MPDU1, MPG, MPND, MPST, MPV17L2, MPZL1, MPZL2, MRGBP, MRI1, MRM2, MROH6, MRPL11, MRPL12, MRPL14, MRPL15, MRPL2, MRPL3, MRPL34, MRPL36, MRPL37, MRPL4, MRPL41, MRPL47, MRPL51, MRPL54, MRPL9, MRPS12, MRPS18A, MRPS18B, MRPS23, MRPS27, MRPS5, MRPS6, MRPS7, MRPS9, MRTO4, MSH2, MSH6, MSLN, MSMO1, MSRB2, MSX1, MSX2, MTCH1, MTCL2, MTERF3, MTHFD1L, MTHFD2, MTIF2, MTUS1, MUC20, MVB12A, MVD, MX1, MX2, MYBL2, MYC, MYCL, MYDGF, MYG1, MYH14, MYL11, MYL6B, MYO1C, MYO1E, MYO5C, MYO9B, MYOF, NAA40, NAA50, NAB2, NABP2, NACC1, NANS, NASP, NAT10, NAXE, NBR1, NCAPD2, NCAPH, NCBP2, NCBP2AS2, NCLN, NCMAP, NCOA5, NDC1, NDC80, NDFIP1, NDRG3, NDUFA6, NDUFAF1, NDUFB5, NDUFB7, NDUFB9, NDUFS3, NDUFS6, NDUFV1, NECAB3, NECTIN2, NEDD8, NEFH, NEIL1, NEK6, NELFA, NELFCD, NELFE, NEO1, NET1, NFIC, NFKBIE, NFKBIL1, NFYA, NFYC, NGDN, NHP2, NHSL3, NIF3L1, NIFK, NINL, NIPSNAP3A, NKAIN4, NLGN2, NLRP2, NME2, NME3, NME5, NMI, NMRK1, NMU, NOC2L, NOL10, NOL11, NOL3, NOL4L, NOL6, NOL7, NONO, NOP2, NOP56, NOP58, NOSIP, NOTCH3, NPDC1, NPLOC4, NPR1, NPTXR, NR2C2AP, NR2F6, NRAS, NRBP1, NRBP2, NRDC, NREP, NRSN2, NSFL1C, NSUN2, NSUN5, NT5DC2, NT5E, NUAK2, NUCB2, NUCLEOLIN, NUDT18, NUDT5, NUF2, NUP153, NUP62, NUP85, NUPR2, NXPH4, NXT1, NYNRIN, OAS1, OAS2, OAS3, OASL, OBSL1, ODC1, OGFR, OLFM2, OLFML2B, OPTN, ORC3, ORMDL3, OSBPL11, OSER1, OSTC, OSTF1, OTUB1, OTUD5, P2RX4, PA2G4, PABPC1L, PABPC4, PAF1, PAK4, PALLD, PALM, PALM3, PALMD, PAPSS1, PARL, PARM1, PARP10, PARP12, PARP14, PARP9, PARS2, PAX8, PBX2, PCBP2, PCED1A, PCIF1, PCMT1, PCNA, PCNX3, PCSK1N, PDAP1, PDCD10, PDCD2L, PDCD5, PDCL2, PDE6B, PDE9A, PDGFRB, PDHA1, PDIA6, PDLIM1, PDLIM5, PDRG1, PDXK, PDZD8, PECAM1, PEF1, PELI2, PEMT, PEPD, PERP, PES1, PEX11G, PFDN4, PFDN6, PFKM, PFN2, PGR, PGS1, PHB1, PHB2, PHF1, PHGDH, PHKB, PHLDA1, PHYHD1, PI4KB, PIERCE2, PIGR, PIGT, PIGU, PIH1D1, PIK3R1, PIK3R3, PIMREG, PIP4K2A, PIP5K1C, PISD, PITPNA, PJA1, PJA2, PKDCC, PKN1, PLA2G4A, PLAAT1, PLAAT3, PLAGL2, PLCB4, PLCD3, PLCXD1, PLD3, PLEKHA4, PLEKHG4, PLEKHJ1, PLEKHS1, PLIN3, PLK1, PLLP, PLP2, PLPP1, PLPP2, PLPP5, PLSCR1, PLTP, PLXNA3, PML, PMM1, PNKD, PNMA3, PNMA6A, PNMA8A, PNO1, PNOC, PNPLA2, PNPT1, POC1A, POFUT1, POGLUT3, POLA2, POLD1, POLD2, POLDIP2, POLR1C, POLR1E, POLR2H, POLR2K, POLR3C, POMGNT2, PORCN, PPA2, PPIB, PPIE, PPIF, PPIH, PPIL1, PPM1G, PPM1H, PPP1R16A, PPP1R3B, PPP2R5D, PPP5C, PPP6C, PPT1, PQBP1, PRAF2, PRC1, PRCC, PRDX3, PRDX6, PRELID1, PRIM2, PRKAB1, PRKACA, PRKAR1B, PRKCI, PRKCSH, PRKD2, PRMT1, PRMT2, PRMT2IP, PRMT5, PRMT6, PRPF19, PRPF31, PRPF38A, PRPF6, PRPS1, PRR11, PRR13, PRRC2A, PRRX1, PRSS1, PRSS2, PRSS21, PRUNE1, PSAT1, PSIP1, PSMA5, PSMA7, PSMB2, PSMC4, PSMC5, PSMD1, PSMD11, PSMD2, PSMD3, PSMD4, PSMD8, PSME3IP1, PSMF1, PSRC1, PTDSS1, PTGS1, PTMA, PTP4A2, PTP4A3, PTPA, PTPN18, PTPN3, PTPRA, PTPRF, PTPRU, PTRHD1, PTTG1, PTX3, PUF60, PUM3, PXDC1, PXDN, QTRT1, R3HDM4, RAB11A, RAB11FIP3, RAB11FIP4, RAB12, RAB14, RAB32, RAB34, RAB38, RAB5IF, RAB7A, RAB8A, RAC3, RACGAP1, RAD21, RAD23A, RAD51AP1, RAD54L, RAD9A, RAE1, RALA, RALBP1, RALY, RAN, RANBP1, RANGAP1, RANGRF, RARA, RARG, RASAL1, RASL10B, RASSF10, RAVER1, RB1, RBBP7, RBCK1, RBM10, RBM17, RBM3, RBM38, RBM42, RBM47, RBM8A, RBPJ, RBPMS, RCC1, RCC2, RCOR2, RDH11, RDH14, RECQL4, RECQL5, REEP2, REEP3, REEP4, REEP5, RELB, RETREG2, RETREG3, RETSAT, REXO2, RFC4, RFK, RFXANK, RGL1, RGS19, RGS5, RHBDF2, RHNO1, RHOC, RIGI, RILPL2, RIN2, RING1, RIOK1, RIPK4, RMI2, RNASEH1, RNASEH2A, RND2, RNF114, RNF121, RNF144B, RNF212, RNF213, RNF220, RNF25, RNF26, RNF40, RNF44, RNF5, RNPS1, RPA2, RPF1, RPL13, RPL15, RPL18A, RPL3, RPL30, RPL35A, RPL39L, RPL41, RPL7A, RPL7L1, RPN1, RPN2, RPP21, RPP40, RPS10, RPS15, RPS16, RPS21, RPS27A, RPS27L, RPS6KA1, RPUSD1, RRP1, RRP1B, RRP36, RRP9, RRS1, RSAD2, RSPO4, RSPRY1, RSU1, RTF2, RTL8C, RTN3, RTN4R, RTP4, RUVBL1, RXRB, S100A1, S1PR2, SAC3D1, SACK1D, SALL1, SALL2, SAMD1, SAMD11, SAMD4B, SAMD9, SAMM50, SAP130, SAP30BP, SARAF, SART1, SAT1, SAT2, SCAF1, SCAMP4, SCARB2, SCD, SCG5, SCGB2A1, SCNM1, SCP2, SCRIB, SCRN1, SCX, SCYL1, SDC3, SDF2, SDHAF1, SEC11A, SEC11C, SEC14L1, SEC16A, SEC61B, SEL1L3, SELENON, SELENOS, SEMA3F, SEMA4C, SENP2, SENP5, SERINC2, SERINC5, SERPINA1, SERPINA4, SERPINA5, SERPINB1, SERPINH1, SESN3, SETD1A, SF3A1, SF3A3, SF3B2, SF3B4, SF3B6, SFN, SFPQ, SGCB, SGSM3, SGTA, SH2B2, SH3BGRL, SH3BP4, SH3GL1, SH3KBP1, SH3PXD2B, SH3YL1, SHFL, SHKBP1, SHMT2, SHOC2, SIL1, SIN3B, SINHCAF, SIPA1L2, SIRT5, SIRT6, SIVA1, SIX1, SIX2, SKI, SKIC2, SLC10A3, SLC11A2, SLC12A2, SLC15A3, SLC16A1, SLC22A17, SLC25A23, SLC25A35, SLC25A37, SLC25A5, SLC26A2, SLC27A3, SLC29A1, SLC29A2, SLC30A1, SLC30A6, SLC35A2, SLC35B2, SLC35D2, SLC35E1, SLC35H1, SLC38A1, SLC38A10, SLC38A2, SLC40A1, SLC43A1, SLC43A3, SLC44A1, SLC44A2, SLC44A3, SLC45A4, SLC47A1, SLC48A1, SLC4A11, SLC4A2, SLC5A1, SLC6A12, SLC6A6, SLC6A9, SLC7A5, SLCO2A1, SLCO3A1, SLX9, SMAD9, SMARCA4, SMARCD1, SMARCD2, SMARCD3, SMC4, SMDT1, SMG5, SMIM14, SMIM22, SMIM26, SMO, SMPD3, SMPD4, SMUG1, SMYD2, SMYD5, SNAPC2, SNCG, SND1, SNN, SNRNP200, SNRNP40, SNRPB, SNRPB2, SNRPC, SNRPD1, SNRPE, SNRPG, SNTA1, SOAT1, SOD1, SORBS2, SOX12, SPACA9, SPAG4, SPAG5, SPATA18, SPATA2L, SPATC1L, SPC24, SPCS3, SPDEF, SPECC1, SPINDOC, SPINT2, SPON1, SPON2, SPPL2B, SPRY2, SPRYD3, SPTBN1, SPTBN2, SQOR, SRARP, SRCAP, SRD5A3, SREBF1, SRRT, SRSF2, SRSF6, SRSF7, SRSF8, SS18, SSB, SSBP3, SSC4D, SSR4, SSRP1, SST, ST6GAL1, STAP2, STARD3, STARD7, STAT1, STAT2, STEAP1, STEEP1, STIM1, STIP1, STK25, STK35, STK38, STOML2, STON2, STRAP, STX10, STX12, STX18, STX4, STX6, SUCLG2, SUGP1, SUMO1, SUMO2, SUMO3, SUPT16H, SUPT4H1, SUPT5H, SUPT6H, SUPT7L, SURF4, SUSD3, SUSD4, SUV39H1, SVBP, SWAP70, SYAP1, SYT13, SYTL1, TAB2, TACC3, TACO1, TAF11, TAF9, TAP2, TARBP2, TARDBP, TARS2, TBC1D10B, TBC1D8, TBCB, TBCC, TBL1XR1, TCEA2, TCEAL5, TCEAL9, TCF12, TCF19, TCF25, TCF7L1, TCOF1, TCTN3, TEAD2, TEAD3, TEAD4, TECR, TEDC2, TENT5C, TERF2IP, TESC, TEX264, TFG, TGIF2, THAP4, THAP8, THBS3, THEMIS2, THY1, TIMELESS, TIMM29, TIMM50, TIMMDC1, TJAP1, TJP3, TK1, TLCD1, TLCD3A, TLE5, TM7SF2, TM9SF3, TM9SF4, TMC5, TMC6, TMCC3, TMED1, TMED10, TMED3, TMED4, TMED7, TMEM101, TMEM106C, TMEM115, TMEM125, TMEM132A, TMEM147, TMEM14A, TMEM14B, TMEM14C, TMEM150C, TMEM165, TMEM181, TMEM185B, TMEM203, TMEM204, TMEM208, TMEM214, TMEM216, TMEM223, TMEM254, TMEM38A, TMEM39B, TMEM41A, TMEM62, TMEM63A, TMEM69, TMEM87A, TMEM9B, TMOD3, TMPRSS13, TMSB15A, TMX4, TNFAIP2, TNFRSF10B, TNFRSF14, TNFSF10, TNFSF12, TNK2, TNNT1, TNPO2, TOM1, TOMM40, TOMM5, TONSL, TOP1MT, TOP2A, TOPBP1, TPD52L2, TPM4, TPMT, TPRA1, TPRKB, TPST2, TPT1, TPX2, TRA2B, TRADD, TRAF3IP2, TRAIP, TRAPPC2L, TRAPPC3, TRIM2, TRIM28, TRIM47, TRIP13, TRIP6, TRIT1, TRMT1, TRMT10C, TRMT112, TRMT61A, TRO, TROAP, TRPM4, TSEN54, TSKU, TSN, TSPAN13, TSPAN4, TSPAN6, TSPYL5, TSR2, TTC19, TTC38, TTC9, TTI1, TTK, TUBA1C, TUBB, TUBB4A, TUFM, TUSC2, TWF1, TWNK, TXN, TYK2, TYMS, TYW2, U2AF2, U2SURP, UAP1, UBA2, UBA52, UBA7, UBALD2, UBAP1, UBB, UBE2C, UBE2E2, UBE2G2, UBE2J1, UBE2J2, UBE2L6, UBE2M, UBE2O, UBE2R2, UBE2S, UBE2Z, UBL3, UBL4A, UBL5, UBQLN4, UBXN1, UBXN6, UCHL1, UCKL1, UGCG, UGDH, UNC13D, UNC50, UNC93B1, UNG, UNK, UPF3B, UPK1B, UPK3B, UQCC2, UQCC3, UQCC4, UQCR11, URI1, UROD, USE1, USF2, USP1, USP11, USP18, USP19, USP39, USP43, USP5, USP7, VAMP2, VASN, VEGFB, VGLL1, VIM, VMAC, VPS16, VPS26B, VPS35, VPS72, VRK1, VWA8, WASF1, WBP11, WBP1L, WDR43, WDR45, WDR46, WDR5, WDR53, WDR74, WDR83, WDR83OS, WIPI1, WIPI2, WIZ, WNT10A, WNT5A, WNT5B, WNT7A, WRNIP1, WSB2, WT1, XG, XPNPEP1, XPO1, XPO5, XPO6, XRCC1, XRN2, XXYLT1, YBX1, YBX2, YBX3, YDJC, YEATS2, YIPF2, YKT6, YTHDF1, YWHAQ, YY1, ZBED1, ZBTB12, ZBTB18, ZBTB22, ZBTB7A, ZC3H12A, ZC3H15, ZC3H3, ZCCHC17, ZCCHC3, ZDHHC1, ZDHHC7, ZFAND3, ZFTRAF1, ZMAT2, ZMYM3, ZNF146, ZNF302, ZNF362, ZNF48, ZNF503, ZNF512, ZNF512B, ZNF516, ZNF524, ZNF574, ZNF579, ZNF622, ZNF629, ZNF687, ZNF691, ZNF768, ZNF787, ZNF853, ZNF865, ZNFX1, ZNRD2, ZRSR2, ZSWIM1, ZSWIM4, ZSWIM7
Column: jcav14p3078s2.xlsx-Table_S2-Table_S2_2_152_DEGs_associated_to_cuproptosis_subtypes
Caption: Supplementary tables  Click here for additional data file

Genes (5): CDKN2A, DBT, GLS, PDHA1, SLC31A1
Column: jcav14p3078.nxml--gene
Caption: To fully understand the expression pattern of CRG involved in EC tumorigenesis, 49**2**  Multivariate Cox regression analysis of prognostic CRGs associated with overall survival in EC patientsCDKN2APDHA1GLSDBTSLC31A1

Paper: PMC10583581
